Paper: PMC12591317
Source: Rummagene, which extracts columns of genes from supplementary tables. Genes are given as human symbols even where the study used another organism, and not in the table's order.

Column: MOL2-19-3243-s002.xlsx-two_group_tests_results_Phospho-Unnamed_1
Genes (159): ACIN1, ACSS2, AHSG, ALDOA, ARHGEF6, BCLAF1, BIN2, CARHSP1, CCDC6, CCNL2, CCNY, CDC23, CDK12, CHAMP1, CHD4, CIC, CTNNA1, CTTN, CYBRD1, DMAP1, DORIP1, EIF3C, EIF4B, EML3, EML4, EXOSC9, FARP1, FILIP1L, FLNC, FNBP1L, FOSL2, FOXK1, FTH1, H1-2, H1-3, H1-4, H1-5, HDGFL2, HMGA1, HNRNPA1, HNRNPC, HNRNPU, HSP90AB1, HTATSF1, HUWE1, IGF2R, IQGAP1, JCAD, JPT1, KHDRBS1, KHSRP, KRR1, KRT18, LARP1, LMNA, LMNB1, LMNB2, LMO7, LSM14A, MAP1S, MAP2K2, MAP4, MAP7, MATR3, MICALL2, MLF2, MORC2, MYH10, MYH11, MYL9, MYLK, NAB2, NCOA5, NHSL3, NOP56, NSFL1C, NUCKS1, NUMA1, NUP50, PALLD, PBXIP1, PCM1, PDLIM2, PDLIM4, PDS5B, PEA15, PGRMC1, PKN2, PLEC, PML, PNN, PPHLN1, PPIG, PRKAR1A, PRKAR2A, PRKRA, PRRC2A, PUM2, RAF1, RALY, RBBP8, RBM14, RBM25, RBM33, RBM39, RBM7, RBMX, RCSD1, RNPEP, RPL23A, RPLP2, RSL1D1, RSRC2, SCAMP2, SEC31A, SERBP1, SF1, SKIC2, SLTM, SMARCC2, SNAPIN, SNIP1, SNTB2, SON, SORBS3, SPEN, SPTBN1, SRRM1, SRRM2, SRSF1, SRSF10, SRSF2, ST13, STARD10, STRIP1, TAGLN2, TCEA1, TCOF1, THRAP3, TMPO, TNIK, TP53I11, TRA2A, TRA2B, TRIM28, TRIP12, UBR4, VCL, VIM, VIRMA, XRN2, YBX1, YTHDC1, ZC3H13, ZC3H18, ZC3HC1, ZNF316, ZNF326, ZYX

Column: MOL2-19-3243-s003.xlsx-ALK-WT-Kinase_Gene; MOL2-19-3243-s003.xlsx-ALK-EGFR-Kinase_Gene; MOL2-19-3243-s003.xlsx-ALK-KRAS-Kinase_Gene; MOL2-19-3243-s003.xlsx-EGFR-KRAS-Kinase_Gene; MOL2-19-3243-s003.xlsx-EGFR-WT-Kinase_Gene; and 1 more
Genes (80): AKT1, AKT2, AURKA, AURKB, CAMK1, CAMK2G, CAMK4, CDC42BPA, CDK1, CDK14, CDK16, CDK2, CDK4, CDK5, CHEK1, CHEK2, CIT, CLK1, CSNK1A1, CSNK1D, CSNK2A1, CSNK2A2, DMPK, DYRK1A, DYRK2, EIF2AK2, GRK1, GRK2, GRK3, GRK5, GRK7, GSK3B, HIPK1, HIPK2, LIMK1, LIMK2, MAK, MAP2K1, MAPK1, MAPK11, MAPK3, MAPK7, MAPK8, MAPK9, MAPKAPK2, MAPKAPK3, MAPKAPK5, MARK1, MYLK, PAK1, PAK2, PAK3, PAK4, PAK5, PAK6, PDK1, PKD1, PLK1, PRKAA1, PRKACA, PRKACG, PRKCA, PRKCD, PRKCE, PRKCQ, PRKD1, PRKDC, PRKG1, RAF1, ROCK1, RPS6KA1, RPS6KA2, RPS6KA3, RPS6KB1, RPS6KB2, SGK1, TESK1, TLK2, TTK, UHMK1
